Paper: PMC9271775
Source: Rummagene, which extracts columns of genes from supplementary tables. Genes are given as human symbols even where the study used another organism, and not in the table's order.

Column: Table_10.xlsx-KM-Gene
Caption: FHL2, and GJB2, respectively was significantly associated with LUAD patients’ OS (P < 0.05; **Supplementary Table S10**)  Nine genes with positive effects on the OS in the training set by K-M analysis  Click here for additional data file
Genes (111): TTYH3 LRRC15 SERPINH1 PLAU MXRA5 AXL NDN CDH13 CPXM1 FBXO32 RARRES2 ID3 CERCAM MYLK JAM3 CCT6A CCN5 COL7A1 NPR3 CHPF TIMP1 PEAK1 SYNPO2 VCAN FERMT2 SFRP2 CILP2 CTHRC1 ADAM12 THBS2 MYH11 PDE5A SPRY4 NTM SDC2 GREM1 CXCL12 COL1A2 COMP FNDC1 OLFML1 CEMIP CNN1 CAVIN1 LMCD1 COL6A3 POSTN COL10A1 MFAP2 ACTG2 MYADM PRG4 PTGFRN RGS16 NEXN GJB2 ITGA11 MMP11 PTGIS PMP22 TIMP3 EMP1 FHL2 COL1A1 RECK NKD2 C1QTNF6 RFLNB FAP PDGFRL HDHD3 HEG1 KIF26B FBLN5 PRELP COL3A1 MYL9 GJA5 SULF1 TUBB6 TPBG RCN3 GPER1 DCN VIM COL11A1 GJA1 EFNB2 ST6GALNAC5 CCN1 TMEM47 LOXL2 ZEB1 CCN2 COL5A1 COL5A2 COX7A1 CILP CCN4 THY1 DPT SRPX FIBIN ITLN1 MSRB3 MGP ADARB1 SVEP1 PHLDB2 LMOD1 ITPRIP

Column: Table_4.xlsx-TvsN_diffSig-Symbol
Caption: including 924 upregulated genes and 1,104 downregulated genes, were appraised compared to normal tissues (**Supplementary Table S4**)  Forty-three A total of 2028 DEGs, including 924 up-regulated genes and 1104 down-regulated genes, were appraised compared to normal tissues  Click here for additional data file
Genes (1729): BCL9 FIBIN CTNNAL1 TMEM132A AADAC DENND3 BOP1 GPR4 PLEKHH2 SPMIP6 SHROOM4 STIL ADCY9 FMO3 JCAD GPR87 FGF2 MYRF COX7A1 SPRYD7 GJB2 CNFN CDKN2A SFTPD SLC2A3 CYP27A1 GOLM1 ABI3BP TMPRSS11E EFCC1 PYCR3 PTPRM LEPR KIF20A SH3BP5 GPC3 HOXB7 CIMIP2B BICDL1 POLE2 QKI SOD3 MFSD2A CHPF2 VIL1 APOBR SFRP5 IL33 PI16 ICAM2 CAPN5 LY86 APOC1 KIFC1 TMEM63C TPPP3 C1QTNF7 SPN NCF2 SLC11A1 TESC BMAL2 CXCL14 TFAP2A ALDH3B2 KDELR2 WDR38 KCNJ15 KRTCAP3 CDT1 B4GALNT4 RASIP1 GCNT3 TCN1 TM6SF1 TMEM47 PC H1-0 SLC39A4 PRELP CCL20 DPEP2 H2AC8 MRPL12 SLC2A1 ADGRE1 TIMP3 IQCN NMUR1 CCM2L INHA TNFRSF25 CD69 TBX5 ORC6 MCM7 ZDHHC9 CBX2 ITPRIP ST14 PYCR1 S100A4 SRPK1 MCEMP1 MARCO CCNB2 MYH11 ACP5 DIPK2B OLR1 GABARAPL1 SEMA4B GUCY1A2 CIBAR2 UCHL1 UBD ADAM28 RADIL GPA33 STAC SEMA6D CLDN3 COL7A1 RBP2 SLC27A3 KIFC2 ANXA8 QPCT KLF13 KANK2 GFRA3 CARD11 LYZ ADAMTSL3 ZEB1 PROS1 KL AGR2 SFTPA1 SAMD10 CCL19 BZW2 CCN1 KPNA2 TFRC ADAMTS8 LRRC36 MMP19 ATOH8 CAB39L NCKAP1L KIF11 MMRN1 GLDN CIMAP1C COL1A2 SLC16A11 MMP17 HMBS VSTM2L BMPER PDGFRL HHIP ADGRL4 TCF21 VSIG2 RCN3 JAML SKA1 RAB15 PTGES CFB HLA-E CLDN5 CPXM1 FNDC1 GYG2 MYLK ARHGEF16 DOCK11 HES6 PDGFB ARHGAP24 S100A8 TMEM100 TMEM177 GALNT18 KRT18 PTAFR ADGRL2 IRX1 TRIM2 ROS1 SPRR1B PGGHG PALMD LYPD1 PTPRH VSIG1 GMNN TRIP13 LDB2 IDH2 CYYR1 CX3CR1 APOL3 TPI1 CKAP2L SLA MORN5 STARD8 ST6GALNAC5 LIFR CORO2B WIF1 CABCOCO1 TOX2 TNS2 ECT2 MYOZ1 CBLC FAXDC2 PRAME PITX1 ETS1 HEG1 LDLR STRA6 C4BPA CCNP ALDH3B1 SUSD2 NUF2 TFF1 MUC20 KIF23 MSMO1 SERPING1 PXMP4 NXPH3 CENPA TBC1D2 SMIM22 EGLN3 ETV1 ITGAL CCN4 CXCL16 GLIPR2 DEPDC1B PPP1R35 FHL5 DNAJC22 NPM3 CD302 LDHA UBE2C CHRM1 DAB2 PPAT HMGA1 COL4A3 SPRING1 FBLN1 NEK2 SCD CFD SGK1 DUOXA1 EPB41L2 STOML3 KIF22 ECSCR ATAD3A H4C8 MAMDC2 GSTM5 C8B ITGA11 BATF LAMA3 AK4 CACNG4 TOP6BL F11 CDH13 NPR1 NRN1 DLGAP5 LY6K KRT4 GPD1 ARHGEF6 SYT12 UGDH CRYAB SEMA3B GFUS PIMREG CABYR NCAPG MZB1 EXOSC5 FMO2 TONSL CD101 NPR3 RASL12 TNFRSF18 DNTTIP1 B3GNT6 CP CAPSL TLCD1 ZP3 MGAT3 CFL2 CRABP2 TEDC2 INSIG1 CD44 HLF MYOC TNNI2 EZH2 PANX2 TNFSF12 MUC5B PGC SGCE SLC5A9 THBD FAM110D MOCS1 SLC16A9 CD36 CCN2 GIMAP8 OTUD1 RCC2 AKR7A3 SULT1C4 CCNA2 RNF128 C1QTNF6 HMGB3 FOXF2 GPR146 ANKRD22 STEAP1 AURKA FPR2 LAMP3 PDZD2 FAP SPAG6 HNF4G SCG5 COL3A1 TNNT1 CHAF1B E2F1 KCNK1 PDLIM2 PRF1 JSRP1 PPP1R14A C5AR1 BYSL HK3 PPP1R14D C1QA PBK XDH NECTIN4 WFS1 EEF1A2 PKDCC FCN1 CPD ZEB2 PTH1R C2 BPIFA1 ROR1 C1orf116 SLC1A1 TUBB6 MS4A2 GIPC2 DTX2 SOX17 GAS6 UNC5CL GPER1 NIM1K MMP12 AOC1 DOCK4 SPAAR RSPO4 IQGAP3 AGTR1 WWC2 CREB3L4 FAM111B MRPL24 ANKRD29 MYH10 NECAB1 AURKB GMFG F10 TSPAN7 EPHB2 CD53 LDLRAD1 MRPL3 PCSK9 LRRN3 RASSF2 UQCC2 HOXB9 LMTK1 CDCA7 ALPL BHLHA15 VGLL3 C11orf97 UBE2T FOXA2 CCL24 SGPP2 PLA2G1B FAM162B C1orf198 SPATA18 PRX ALOX5AP C6 CYP2B6 AHNAK2 SLC35B2 BMP5 CST6 FRY PROM2 IFT57 TMEM45B SLC7A11 EGR2 NTN4 HGD ITM2C CLDN10 MVB12B SESN1 HACD4 CLEC12A DUOX1 ASPHD1 NDRG4 TNXB GALNT6 RPP40 DEPDC1 PMAIP1 CXCR2 ST6GALNAC1 COL17A1 SLC15A3 DECR2 HSF4 HYAL2 CSF3 BRIX1 CSTA ITGB4 C1orf162 MRPL15 FPR1 PTCRA SNRPE TCEAL2 INMT MTURN ARRDC4 EGR1 MIF NLRC4 NEDD9 FRMD3 FBXO32 FIGNL1 ABCG1 PLK1 ADGRE3 NR4A1 JPT1 GNPNAT1 SLC29A4 TTYH3 EPAS1 ACTG2 ENTPD8 PTGER4 GJA5 IGSF9 ABCA8 PPIF ITPKA SCIMP SBSPON CLDN6 HLA-DQA1 ADGRF1 SYNM RGCC RAC3 SLC6A4 KCNK3 FABP4 BCL6B CPNE7 FFAR4 C11orf96 CXCL3 GCLC PGM5 GALNT14 FUT3 ST6GALNAC6 TUBA1C COL5A1 DAPK1 ANLN SGCG NME1 MIS18A CAV2 RAD51AP1 AKR1B10 CCT5 TRIM31 SLC7A5 MS4A8 S1PR4 TM4SF4 MYBL2 DSP PID1 MS4A4A CHPF CSF3R PMP22 HLA-DOA SLC25A25 PDIA6 RASGRF1 ERO1A TGFBR2 FAM107A LIMK1 RBMS3 SLC50A1 COL6A6 NME4 ARHGAP29 PPIL1 CA3 ZNF385B DUSP4 TIMP1 SLCO2B1 RTKN2 CT83 RRM2 LCP1 YDJC KIAA0040 PAICS FGL1 PLPP3 TUBA4B NEBL HIGD1B ADAMDEC1 DUSP1 VSIR SLC16A3 TIMCC TENT5B PRKCE CCDC69 CSRNP1 KLK10 HTR3C PALD1 COL1A1 CKS1B NDC80 HOXA5 AQP4 ASNS BMP2 HYAL1 SOSTDC1 RUSC1 KCNJ5 MAP7D2 SRPX ATIC SFXN1 HGH1 MUC3A COL5A2 TPPP CYB5A GALE FLRT3 NCAPH TDRKH GPT2 MCM10 SLC35F2 APOBEC3B TPBG KANK3 SLC39A11 HLA-DRB1 CELF2 DENND2A ARHGEF19 THSD1 CCL18 NCKAP5 SRGN EPN3 ARHGEF26 SMAD6 CILP CD300C IHH STYK1 TFPI2 CCNO SLC7A7 LRRC4 CDK1 OLFML1 SPARCL1 MAD2L1 MTHFD2 GFPT1 SIRPB1 SELENOP ALDH2 LRRC15 PIGR SAPCD2 SYT7 TMED3 ANGPTL1 PLOD2 DDIT4L SORBS3 CD300LG ADGRD1 CYP4B1 VMP1 MEX3A CADM1 CYBB MACROD2 GPRIN1 FLI1 GREM1 SNX22 ABHD11 LIN7A RNF144B SPTBN1 PLLP KIF26B SGMS2 CFP PLA1A F12 ADTRP LILRA5 AK1 CTSH P2RY1 TMEM204 PTGFRN CRLF1 ALDH18A1 HOATZ PDPN RCC1 KRT15 PRICKLE2 FCN3 CENPM HRCT1 RETREG1 TUBG1 RPL39L GSDMB EDN1 FHL1 SCGB1A1 MXRA5 ZNF106 SLC51B ACSL4 NECTIN1 COL4A4 COL11A1 HPGDS IGSF10 CPS1 EIF4EBP1 ACVRL1 LRRC32 RFLNB TTK LGR4 CLDN4 ANKRD1 COL6A3 DLC1 CASQ2 APLN RTN4RL2 IGLL5 ADGRG1 DTL RAPGEF4 NT5E HSPB8 HLA-DPB1 COLEC12 HBEGF C1QB MYO19 STOM NPNT SLC14A1 TOX3 DUS1L AARD E2F3 FXYD6 CHRDL1 CFAP144 ILF2 MYADM CA2 IL20RB GATA2 PAQR4 PRDX4 FGFR4 OIP5 GNAQ DHCR24 FERMT1 PEAR1 HBB NHSL1 IL37 SFRP2 SLCO2A1 MSRB3 SHE AHNAK KHDRBS2 CKAP4 DAPK2 VEGFD CXCL13 CFAP52 GYPE GNG11 DONSON ADAM12 CYP27B1 DMBT1 TNFRSF21 VIM IL20RA BAIAP2L1 PXDC1 VEPH1 SFTPB RXRG TK1 SHANK3 LGI3 PTGDS PTPRB RMI2 RAD54L MYL9 P4HB PKMYT1 CEBPA ACY3 SLC25A10 KCTD12 KIF4A PLSCR4 TEKT1 PTN SFN STXBP6 BCL2L15 RHOV GJB3 CSTF2 DBN1 MS4A15 CST1 ORC1 TGM1 SEMA5A SMKR1 CCL14 KNTC1 SFTPA2 LCN2 SHC3 TRAP1 TACC3 SOX7 IGFBP3 PAFAH1B3 ALG3 BARX1 CIT ADAM8 SMOC1 MCM2 ACKR1 RBP4 PRSS22 LAGE3 C14orf132 OCIAD2 CERCAM LHFPL3 PIP5K1B SCGB3A2 EFNA4 SLIT2 CFTR PRKCQ PABPC1L DNAJC12 SCARA5 SERPINH1 CILP2 RHPN1 MRM1 PLAC9 MAOB CLEC3B ALOX15 PLAU RAB5IF RASSF8 ETV4 TBX3 TSC22D3 HOXC10 TSPAN18 HSPD1 AGTR2 KIF2C SEC14L4 ANGPTL4 PAQR5 CTXND1 SLC19A3 HTR3A TXNIP PECAM1 JDP2 RASGRP4 NAXE F2RL3 COL9A2 CDKN2B LSR SIRPA FUT8 CA9 TFF3 ENC1 FBLN5 MMP7 PREX2 THEM5 CAMK2N1 TBX2 SACK1D INAVA TINCR ZNF692 EPCAM SYNPO CDC6 SPINK1 RGS16 ARHGAP30 NEXN SEMA6A CPA3 GTSE1 HABP2 S100A2 FAM216B ENG ZFP36 ZFYVE9 TMEM190 CDH5 LIPA HLA-DRB5 FLAD1 RS1 PFKP CEACAM1 CPED1 PODNL1 F8 LAD1 TNS1 MGP HBA2 CYS1 ARHGAP18 KRT81 SYNPO2 CITED2 ZBTB16 VARS1 CD83 MS4A7 CLXN GKN2 SELENBP1 SACK1A GOLGA7B HPGD BLACAT1 CRIM1 MUC21 METTL1 MATN3 RAB11FIP1 C16orf89 PLBD1 KAT2A AP1S1 SKA3 SLIT3 ARHGAP44 EFNB1 TMSB15A ERG SLC15A2 SASH1 KCNK5 MSMB MUC13 ZWINT PABPC1 EGR3 SORBS1 CGREF1 HYOU1 KRT80 SMPDL3B SCN4B PRAM1 ZMYND10 LMO7 THY1 LAMC3 PCDHGC3 NLN SLCO4C1 CHTF18 CNRIP1 CPB2 BMPR2 FA2H SEMA3G HHIPL2 SIGLEC14 ANGPT1 MSR1 TNS4 ESPL1 CENPU SOCS3 CARD16 GATA6 FILIP1 PDIA4 PRR11 CACNA2D2 DNASE1L3 CD163 CD300LF FGB CD79A GDF10 RAMP2 CASS4 SRPX2 TAL1 CHI3L2 PLA2G4F MAB21L4 S1PR1 GPRIN2 FOSB IER3 PTK6 MND1 TBX15 NQO1 NDST1 GMDS PTPN13 MMP13 RILPL2 MT1A SPRY4 SPTBN2 CYBRD1 CD34 SMAD9 SOX12 MUC15 DKC1 WFDC2 PDCD2L SIX2 GLB1L2 TACC1 PHKA1 IQANK1 PCDH12 SEZ6L2 ITGA8 FOXA1 MSTO1 CCNB1 DCSTAMP UBL3 OGN ABCA3 RSPO1 ADH1B LRRC46 NFIX CRY2 CAVIN2 KCNN4 ARHGEF15 MYZAP XKRX RTN1 PCOLCE2 TMEM59L EMP1 TAMALIN PSMG3 GPRC5A AFAP1L1 C1QC BMP6 FCGR3B PEAK1 CFAP90 GRAMD2A ACADL LYPD3 AMOTL1 HCK FEN1 ARSL RNASE1 C1orf21 GNL3 LAPTM4B COMP MANF DRAM1 FOLR3 CAT EMP2 MAGEA3 CFAP276 SERPINB5 H1-2 PRSS12 FEZ1 IL6 PILRA FERMT2 SLC17A9 MKI67 TMT1A TMEM139 SIX1 GPI MICALL2 BUB1B EIF2AK1 ARRB1 POC1A SSR4 NDN CCL23 MNDA KLF9 EFNB2 SLC46A2 ATP6V1C2 KRT17 CNOT11 MAP1LC3C MARCKSL1 ADA2 XPR1 GYPC CBX4 UHRF1 ABLIM3 FCGR3A CDCA3 MYCT1 CCND2 TMEM184A ADGRF5 SPI1 PRG4 ARHGAP40 ABCG2 KIF18B PER1 FAM167A DACH1 GGTA1 SCN7A RAMP3 CENPW BASP1 SULF1 EVI2B PLXNB3 LOC102724971 HSPA12B CLDN18 CBX3 ETV5 GIMAP4 CAVIN1 APOLD1 TPX2 DOK2 OTULINL SFTPC CES1 PGM2L1 PCLAF DARS2 AQP9 ID1 EMCN CDCA5 FXYD1 SLC6A8 ALDH1A1 ADRB1 KIF1C HS6ST2 ALKAL2 CASKIN2 ARC SHCBP1 GIMAP6 LMO2 ALDOA TOP2A DPT NOXA1 SSTR1 CDA LGALSL H2BC12 ATP13A4 TMPRSS2 RHOBTB2 STARD13 BCL2A1 MFAP4 WASF3 FGR SERPINA1 FANCI ITPRID2 RRAS NCAPG2 PREX1 CLIC3 E2F8 MAL EFNA3 TRPV2 SRD5A3 LPL SOX4 CCDC85A AQP1 CDCA8 HSH2D S100A3 PHLDB2 FOXA3 SPC25 H2AX ROBO4 SDF2L1 PHACTR2 STX11 A2M SAA1 MCM6 SBK1 SLC22A3 DSG2 CXCL5 HILPDA NOSTRIN CEMIP GRTP1 RIPOR1 ATAD2 SPDEF TIE1 CALCA TUBA1A CXCL2 NICOL1 BARX2 ARHGAP31 FLVCR2 PLA2G4A TOM1L2 PTPN21 PCSK1N C1orf115 CCDC167 PRC1 NDRG2 LHFPL6 IER5L ESAM CCNE1 LRRC20 KHDC4 CXCL12 SPOCK2 PLAC8 GPX3 UBE2S SLC67A1 KLF6 SCEL SVEP1 GPX2 GGTLC1 TLR8 UTRN CHEK1 TSKU CFAP141 EHD2 NES UBASH3B HSPB6 CEP55 CALCRL MROH6 HSD17B6 MFAP2 COA6 VIPR1 MFNG UPK3B HBA1 LGSN ZBED2 ADGRF4 SELE RNASEH2A CEACAM21 PLEKHN1 TSPAN6 PLEK2 SLPI GJA1 KLK11 IRF7 SH2D3C RACGAP1 TMEM88 ENO1 LST1 POSTN CAV1 GINS1 PODXL2 TLR4 C7 BTG2 TRAF4 GPM6A WNT3 ADRB2 PLEKHA6 GRIA1 SECISBP2L CD93 AGR3 RALGPS2 CCRL2 RGS9 VAMP2 TMEM273 RAD51 RSPH4A PRRX2 CLEC1A HMMR PCYOX1 PLPP2 B4GALT2 KRT8 PHLDA2 COX4I2 H2BC5 GFOD1 VSIG4 BIRC5 ACHE CA4 IL33R RARRES2 AOX1 BAIAP2L2 H3C10 CYRIA CAMP TMT1B SERINC2 B3GALNT1 ACOXL SOX18 EFEMP1 ITLN1 IRAK1 THBS2 TYMS SH3GL3 TMEM156 CFAP73 ADCK5 CCBE1 MEST ANGPTL7 NR4A3 OSCAR LYVE1 TMOD1 SEC14L6 TYROBP FGFBP2 GPM6B ITM2A SCNN1G TFB2M PAPSS2 SERTM1 NMU MMP1 C2CD4A NAPSA RASGEF1B PKNOX2 NDNF FOLR1 KLF15 PPP1R15A KDELR3 APBB1 SELP B3GNT3 CDKN3 EMP3 FGD5 HLA-DQB1 SCUBE1 PDK4 S100A12 ITLN2 P2RY6 PAEP PAK1 ALOX15B HDHD3 VCAN ELAPOR2 ST8SIA6 DBNDD1 CTHRC1 ADAMTSL4 RECQL4 RHBDL1 JAM3 RAI2 AGRP CLEC4E KRT16 GAB1 REEP6 KLF4 TNFSF13 NRGN MELK PDE5A PPBP DES CCT3 SCD5 DTYMK ALOX5 KCNT2 RRAD IL7R ANOS1 FBP1 NUSAP1 CDC45 PCNA DNASE2B RAMP1 ACSS3 EPHX3 PSAT1 GBP4 ANXA3 CEACAM5 LRRK2 ASPM TPSB2 TIMELESS ARHGAP6 TMEM150B FOXM1 MMRN2 PRR36 NET1 PTGIS BEX4 GIMAP1 TPSAB1 CLEC14A KCNJ8 PHACTR1 FOS FGFR2 TROAP MRGBP CDO1 LMOD1 SPAG4 CD24 GADD45B SPP1 ASF1B PLEKHO2 MAPK4 RECK STK32A TUBB2B FKBP11 DEPP1 CDC20 TNS3 XAGE2 FZD4 ATF3 KRT6A NKG7 SIGLEC1 OASL NKD2 SNX30 MANEAL TXNDC17 HDGF WNT3A DKK2 MMP28 STX1A NARF LOXL2 LTBP4 SPNS2 PKP3 S100P TMPRSS4 TGFBR3 GPIHBP1 CYP24A1 MELTF HSPE1 LARGE2 EXO1 CDHR3 ID4 ADCY4 LRRN4 SLFN13 P3H4 CDCA4 HCAR2 BEX5 ITIH5 HCST FAM167B RAB25 LMCD1 NOTCH4 CCNF MME IRX2 CD52 CDC25C SCRIB CXCR1 SFXN4 PPP1R14B DCAF13 AGER SCNN1B GALNT7 ERICH2 FCER1A GGCT LIMCH1 CCN5 NIPSNAP1 BUB1 FDCSP CDH3 SCGB3A1 COXFA4L3 MDK RBMS2 SAMHD1 TNNC1 CALCOCO1 FNDC4 LIMS2 NFE2L3 ADPRH ST6GALNAC2 ZNF217 ID3 EDNRB C10orf67 RSPO2 DEPTOR AXL FABP5 SPAG5 CLIC5 SDC2 MMP9 ANO9 TEK TBX4 FOXF1 P3H2 FKBP10 MCM4 EPHA10 BTNL9 LMNB1 ECRG4 PPARG IL4I1 HROB ADAMTS1 MT-ND6 CBX7 VWF SLC39A8 ENTREP1 FCER1G AGTPBP1 CD37 GIMAP7 KLF2 AKR1C2 TREM1 SOCS2 MAOA ACE RETN WNT7A CNN1 BIK NFAM1 SIX4 NTM RCAN1 AKAP12 SNX25 MT1M GINS2 CCT6A SPC24 LY6D ACKR4 RXFP1 BCHE HLA-DRA NSMF ESPN SRM SHMT2 TGFB2 SACK1H FUT2 SNTN AGT CGNL1 JUND MMP11 DCN PNPLA6 TSPAN12 IL3RA SLC34A2 NOVA2 ESRP1 IVL PKIG H2AC25 DPYSL2 SELPLG ISG15 DKK3 HLA-DPA1 SLC52A2 AOC3 ABCC3 POLR2H SGCA PPP1R14C COL10A1 CRTAC1 PFN2 SERINC1 CPAMD8 NGEF WFDC3 CENPF BTK DERL3 ADARB1 MRC1 LAPTM5 MYEOV DNAJB4 STK39 CX3CL1 GRK5 RASAL1 RHBDL2 CACHD1 AFF3 PRKG2 FHL2 RFC4 HJURP SLC16A14 GJA4 EML1 ODAM CIMIP1 ROPN1L PEBP4 MUC4 GAPDH ADM2 PCDH17 SLC25A39 ARHGAP11A USHBP1 ANGPT4 PCP4 CST2 RHOJ AIM2 RSPH1 PTTG1 JAM2 MB CNTN6

Column: Table_1.xlsx-HALLMARK_ANGIOGENESIS-Symbol
Caption: For 36 ARGs, they were obtained from the HALLMARK_ANGIOGENESIS gene set (**Supplementary Table S1**)  HALLMARK_ANGIOGENESIS gene set, where the 36 angiogenesis-related genes were obtained  Click here for additional data file
Genes (36): CXCL6 PF4 FSTL1 NRP1 VTN SERPINA5 S100A4 TIMP1 COL3A1 MSX1 STC1 PDGFA VEGFA CCND2 PGLYRP1 OLR1 LUM LRPAP1 POSTN LPL VAV2 APP VCAN PRG2 COL5A2 APOH JAG2 PTK2 SPP1 JAG1 FGFR1 KCNJ8 SLCO2A1 THBD TNFRSF21 ITGAV
